Paper: PMC10900434
Source: Rummagene, which extracts columns of genes from supplementary tables. Genes are given as human symbols even where the study used another organism, and not in the table's order.

Column: mmc1.docx-0-Symbol
Genes (706): ABCA1, ABCA13, ABCA2, ABCA3, ABCA5, ABCB6, ABCB9, ABCC10, ABCD1, ABHD6, ACLY, ACP2, ACP5, ACTR10, ACTR2, ADA, ADAM8, ADORA2B, ADRB2, AGA, AGRN, AHNAK, AKR1B10, AKTIP, ANK2, ANK3, ANKFY1, ANKRD27, ANPEP, ANXA11, ANXA2, ANXA6, AP1B1, AP1G1, AP1M1, AP1M2, AP1S1, AP1S2, AP1S3, AP2A1, AP2A2, AP2B1, AP2M1, AP2S1, AP3B1, AP3D1, AP3M1, AP4M1, ARG1, ARL8A, ARL8B, ARRB1, ARRDC3, ARSA, ARSB, ARSD, ARSG, ARSK, ASAH1, ASS1, ATG16L1, ATP10B, ATP11B, ATP11C, ATP13A2, ATP6AP1, ATP6AP2, ATP6V0A1, ATP6V0A2, ATP6V0A4, ATP6V0B, ATP6V0C, ATP6V0D1, ATP6V0D2, ATP6V0E1, ATP6V0E2, ATP6V1A, ATP6V1B2, ATP6V1C1, ATP6V1C2, ATP6V1D, ATP6V1E1, ATP6V1F, ATP6V1G1, ATP6V1H, ATP8A1, B4GALT1, BACE1, BBC3, BCAN, BCL10, BECN1, BGN, BIN1, BLOC1S1, BLOC1S2, BRI3, BST2, BTK, C3, C3AR1, C6orf120, C9orf72, CACNG4, CALCRL, CALR, CAP1, CAPN1, CAPN2, CAT, CBL, CCDC91, CCT2, CCT8, CD164, CD1B, CD1C, CD1D, CD1E, CD34, CD63, CD68, CD74, CD81, CDC50A, CDX2, CEACAM6, CFTR, CHGA, CHIT1, CHMP1A, CHMP1B, CHMP2A, CHMP2B, CHMP4A, CHMP4B, CHMP4C, CHMP5, CHMP6, CHMP7, CKAP4, CLCN3, CLCN4, CLCN5, CLCN6, CLCN7, CLEC16A, CLN3, CLN5, CLN6, CLN8, CLTA, CLTC, CMTM6, COL6A1, CORO1A, CP, CPLX2, CPNE1, CPNE3, CPPED1, CREG1, CRHBP, CRYAB, CSF3, CSF3R, CSPG4, CSPG5, CST7, CTBS, CTNS, CTSA, CTSB, CTSC, CTSD, CTSF, CTSG, CTSH, CTSK, CTSO, CTSS, CTSW, CTSZ, CUBN, CXCR4, CYB561, CYB5R3, CYBRD1, DAB2, DAGLB, DCN, DDOST, DEF8, DENND3, DEPDC5, DNAJC13, DNAJC3, DNAJC5, DNASE2, DNASE2B, DOC2A, DPP4, DPP7, DRAM1, DSN1, DTX3L, DYNC1H1, DYNC1LI2, ECE1, EEF1A1, EEF1A2, EGF, EHD3, ELANE, ENPEP, ENPP1, ENTPD4, EPDR1, FABP5, FAF2, FASLG, FLCN, FLOT1, FMOD, FNBP1, FNIP1, FNIP2, FPR1, FRK, FTH1, FTL, FUCA1, FUCA2, FYCO1, GAA, GABARAP, GAK, GALC, GALNS, GCA, GCC2, GDAP2, GDI2, GGA3, GGH, GIMAP5, GLA, GLB1, GLB1L, GLB1L2, GLIPR1, GM2A, GNA11, GNAI1, GNAI3, GNAQ, GNB1, GNB2, GNB4, GNLY, GNPTAB, GNPTG, GNS, GOPC, GPC1, GPC2, GPC3, GPC4, GPC6, GPLD1, GPR137, GPR137B, GPR137C, GPR143, GPRASP1, GRN, GRP, GUSB, GYG1, GZMB, GZMH, HAP1, HAS2, HCK, HDAC6, HEBP2, HEXA, HEXB, HFE, HGS, HGSNAT, HLA-DMA, HLA-DMB, HLA-DOA, HLA-DOB, HLA-DPA1, HLA-DPB1, HLA-DQA1, HLA-DQA2, HLA-DQB1, HLA-DQB2, HLA-DRA, HLA-DRB1, HLA-DRB5, HLA-F, HMGXB4, HOOK1, HOOK2, HOOK3, HPS1, HPS4, HPS6, HPSE, HRG, HSP90AA1, HSP90AB1, HSPA8, HSPG2, HYAL1, HYAL2, HYAL3, IDS, IDUA, IFI30, IFITM1, IFITM2, IFITM3, IFNAR1, IL1B, IL4I1, IMPDH1, INSR, ITFG2, ITM2C, KCNE1, KCNQ1, KERA, KIF13A, KIF5B, KIT, KLC2, KLHL22, KPTN, LAMP1, LAMP2, LAMP3, LAPTM4A, LAPTM4B, LAPTM5, LAT, LAT2, LDLR, LGMN, LIPA, LITAF, LMBRD1, LNPEP, LPCAT1, LRBA, LRP1, LRRC8A, LRRC8E, LRRK2, LUM, LYN, LYST, LYZ, M6PR, MAGT1, MAN2B1, MAN2B2, MANBA, MAP1LC3A, MAP6, MAPK1, MBTPS1, MCOLN1, MCOLN3, MFSD1, MFSD8, MGRN1, MGST1, MIOS, MLC1, MMD, MNDA, MPZ, MREG, MT3, MTM1, MYH9, MYO5A, MYO6, MYO7A, NAAA, NAGA, NAGLU, NAGPA, NAPG, NAPSA, NCAN, NCF1, NCF2, NCF4, NCOA4, NCSTN, NDEL1, NDUFC2, NEDD4, NEU1, NEU4, NFAM1, NHLRC3, NKG7, NPC1, NPC2, NR4A3, NSF, OCA2, OCIAD1, OCIAD2, OCLN, OCRL, OGN, OMD, ORM2, OSTM1, P2RX4, P2RX7, PA2G4, PADI2, PCDHGA3, PCSK9, PCYOX1, PDGFRB, PI4K2A, PI4KB, PIGR, PIK3C3, PIK3CD, PIK3CG, PIK3R4, PIKFYVE, PINK1, PIP4K2A, PIP4K2B, PLA2G10, PLA2G15, PLA2G3, PLA2G4E, PLAC8, PLD1, PLD3, PLEKHF1, PLEKHF2, PLEKHM1, PLEKHM2, POFUT3, PON2, PPT1, PPT2, PRCP, PRDX6, PRELP, PRF1, PRKCD, PRSS16, PRSS2, PSAP, PSAPL1, PSEN1, PSEN2, PSMD1, PTGDR, PTGDS, PTGES2, PYCARD, PYGB, RAB12, RAB14, RAB20, RAB27A, RAB2A, RAB34, RAB37, RAB38, RAB3A, RAB3D, RAB5C, RAB7A, RAB7B, RAB9A, RAB9B, RABGEF1, RAMP2, RAMP3, RAP1B, RASGRP1, RB1CC1, RDH14, RHEB, RHOB, RNASE2, RNASE6, RNASEK, RNASET2, RNF128, RNF13, RNF152, RNF157, RNF167, RNF183, RNF19B, ROCK2, RPS6KC1, RPTOR, RRAGA, RRAGB, RRAGC, RRAGD, RTN4, S100A13, S100A7, SCARB1, SCARB2, SCYL2, SDC1, SDC2, SDC3, SDC4, SDCBP, SEC13, SEH1L, SERPINA3, SERPINB1, SERPINB13, SERPINB3, SFTPB, SFTPD, SGSH, SH3BP4, SHKBP1, SIAE, SIDT1, SIDT2, SLC11A1, SLC11A2, SLC12A4, SLC15A3, SLC15A4, SLC26A11, SLC29A3, SLC2A6, SLC2A8, SLC30A3, SLC30A4, SLC36A1, SLC38A7, SLC38A9, SLC39A14, SLC39A8, SLC3A2, SLC44A2, SLC45A2, SLC46A3, SLC48A1, SLC7A5, SLCO4C1, SMPD1, SNAP23, SNAP29, SNAPIN, SNCA, SNX1, SNX14, SNX16, SNX2, SNX27, SNX6, SOD1, SORL1, SORT1, SPAG9, SPG11, SPHK2, SPNS1, SPPL2A, SPPL2B, SQSTM1, SRC, SRGN, SRPX, STARD3, STARD3NL, STK11IP, STOM, STX3, STX7, STX8, STXBP2, SURF4, SYK, SYNGR1, SYT11, SYT7, SYTL4, TCIRG1, TCN2, TECPR1, TFEB, TGFBRAP1, TIAL1, TINAG, TINAGL1, TLR3, TLR7, TLR8, TLR9, TM6SF1, TM9SF1, TMBIM1, TMEM106B, TMEM150C, TMEM165, TMEM175, TMEM179B, TMEM192, TMEM25, TMEM59, TMEM63A, TMEM79, TMEM9, TMEM97, TMEM9B, TNFAIP3, TOLLIP, TOM1, TOM1L1, TPCN1, TPCN2, TPP1, TRAF3IP3, TRAK1, TRAPPC1, TREX1, TRIM17, TRIM23, TRIM29, TRIP10, TRPM2, TSC2, TSG101, TSLIG3A, TSPAN1, TUBB, TXNDC5, UBA1, UBA52, UBXN6, UEVLD, UNC13D, UNC93B1, USP4, USP5, USP6, UVRAG, VAMP4, VAMP7, VAMP8, VAPA, VASN, VAT1, VCAN, VCP, VLDLR, VMA12, VMA22, VNN1, VPS11, VPS13A, VPS13B, VPS13C, VPS16, VPS18, VPS26A, VPS33A, VPS33B, VPS35, VPS36, VPS39, VPS41, VPS4A, VPS4B, VPS53, VPS54, VTI1B, WDR24, WDR41, WDR48, WDR59, WDR81, ZFYVE16, ZFYVE26, ZKSCAN3, ZNRF1, ZNRF2
